Paper: PMC9559226
Source: Rummagene, which extracts columns of genes from supplementary tables. Genes are given as human symbols even where the study used another organism, and not in the table's order.

Column: DataSheet_1.docx-0-Genes
Caption: The names of the repository/repositories and accession number(s) can be found in the article/ **Supplementary Material**  Click here for additional data file
Genes (8): VAMP2, GNA15, IQGAP1, GNG7, STXBP1, GAPDH, GNB3, ACACB
